Paper: PMC12457930
Gene lists read by software from the paper's tables and supplementary files (Rummagene). Names were converted to human gene symbols, whatever the organism studied; row order is not kept.

Column: Supplementary_Data2.pdf-13-ENSG00000076258; Supplementary_Data2.pdf-13-FMO4
Genes (19): ADAM11 CD109 CTSK DCLK1 EPHX2 GDF5 GPRASP1 HLTF IL15RA KREMEN1 LRRN4CL MELTF PAPPA PLA2G4C PLPP3 RASL12 SBSN STC2 TRIM63

Column: Supplementary_Data2.pdf-14-ENSG00000069020; Supplementary_Data2.pdf-14-MAST4
Genes (24): AASS ADA ADAMTS13 ARL4C CDON CORO6 DTNA GOLGA8Q GPX3 INSYN2B KCNK15 LYNX1 MTSS1 NXPH3 PCDHGA7 PGM2L1 PKDCC PLCB1 PRUNE2 RUBCNL SOD2 STX11 TMC6 VCAN

Column: Supplementary_Data2.pdf-15-ENSG00000159251; Supplementary_Data2.pdf-15-ACTC1
Genes (23): AHNAK2 BAALC BCL2 CIMAP3 CLCA2 CXCL14 DLL1 GPR150 IL13RA2 IL1RN INTU KNDC1 MAPT PCDHGA4 RRAGD SEMA4A SEPTIN3 SLC4A11 SLC7A14 SMIM10L2A TMEM132B TUT1 ZNF483

Column: Supplementary_Data2.pdf-16-ENSG00000173531
Genes (21): ALS2CL AP4S1 CALB2 CCDC78 DNAI3 FAM227B FYB1 GALNT15 HSF4 LOC122455342 NTN1 PCDHGA2 PLXDC1 PMEL PRCD RETREG1 RIMS2 SLC14A1 SLC16A6 SLC6A15 VWCE

Column: Supplementary_Data2.pdf-16-MST1
Genes (20): ALS2CL AP4S1 CALB2 CCDC78 DNAI3 FAM227B FYB1 GALNT15 HSF4 NTN1 PCDHGA2 PLXDC1 PMEL PRCD RETREG1 RIMS2 SLC14A1 SLC16A6 SLC6A15 VWCE

Column: Supplementary_Data2.pdf-19-ENSG00000296911
Genes (18): ADM2 CCDC150 CDC45 CDC6 DTL E2F2 FAM111B FANCB ID1 IGFLR1 INHBE MYBL2 PLAC8 PSAT1 RPL36A-HNRNPH2 SMIM38 XRCC2 ZNF367

Column: Supplementary_Data2.pdf-19-None
Genes (16): ADM2 CCDC150 CDC45 CDC6 DTL E2F2 FAM111B FANCB IGFLR1 INHBE MYBL2 PLAC8 PSAT1 SMIM38 XRCC2 ZNF367

Column: Supplementary_Data2.pdf-20-ENSG00000024526; Supplementary_Data2.pdf-20-DEPDC1
Genes (26): ANKRD1 APOBEC3B ASF1B AURKB CENPM CHAC1 CLSPN COL1A1 CPA3 DDIAS DUSP6 E2F1 ERICH5 EXO1 GINS2 KIFC1 MTFP1 NRGN OLR1 PKMYT1 RAD51AP1 RGS4 SHCBP1 SLC6A9 SPC25 ZWINT

Column: Supplementary_Data2.pdf-21-ENSG00000131470; Supplementary_Data2.pdf-21-PSMC3IP
Genes (25): BUB1B CDCA5 CDCA8 CKAP2L COX20 FEN1 GINS1 KCNH1 KIF18B MCM5 NCAPH NUF2 ORC1 PHGDH PLK1 RRM2 SASS6 SERPINB7 SLC7A5 TACC3 TCF19 TK1 TRIM55 UHRF1 WDR62

Column: Supplementary_Data2.pdf-22-ENSG00000100479; Supplementary_Data2.pdf-22-POLE2
Genes (27): ANLN ASPM CDK1 CENPK CENPU COXFA4L2 CTXN1 DPF3 EGR1 ELN EME1 FANCD2 GFRA1 GINS4 HJURP KIF14 KIF4A NCAPG NDC80 NEK2 PLK4 SACK1D SKA3 SPARC TRIP13 TTK UBE2C

Column: Supplementary_Data2.pdf-23-ENSG00000168685; Supplementary_Data2.pdf-23-IL7R
Genes (26): BIRC5 BRCA1 BUB1 CCL2 CCNA2 CDC20 CDT1 CENPF CEP55 DLGAP5 ETV4 GTSE1 HAUS8 HMMR KIF15 KIF20A KIF2C LFNG LMNB1 MKI67 NEIL3 SAPCD2 SPAG5 TFRC WDR76 ZNF469

Column: Supplementary_Data2.pdf-24-ENSG00000286013; Supplementary_Data2.pdf-24-AC005050_2
Genes (24): ASNS ATAD5 B3GALT2 CDC25A CENPI FANCA FJX1 G0S2 GINS3 HAS2 ITGA2 MCM4 MTHFD2 MYBL1 ORC6 P4HA1 PBK RAPH1 RECQL4 RNF144B SLC25A13 SUV39H1 TMEM130 TROAP

Column: Supplementary_Data2.pdf-25-ENSG00000073111; Supplementary_Data2.pdf-25-MCM2
Genes (26): AURKA BRIP1 CCNB1 CD274 CDCA2 CDCA3 CDKN3 CEBPG CENPN DDIT4 DEPDC1B DHFR E2F7 FBXO5 KIF22 KNL1 KRT34 MAD2L1 PAQR4 RFC2 RFC3 RTKN2 SKA1 SPC24 TMEM154 TOP2A

Column: Supplementary_Data2.pdf-26-ENSG00000137809; Supplementary_Data2.pdf-26-ITGA11
Genes (27): BIRC3 CCNB2 CHAF1A COL1A2 COL3A1 DDIT3 DIAPH3 EID3 FUS GLIPR1 HELLS KIF11 KIF23 MCM7 MT2A NME1 PEG10 PIMREG POLA2 PRC1 PRR11 RMI2 RNASEH2A SERTAD4 SKP2 TMEM160 WWC1

Column: Supplementary_Data2.pdf-27-ENSG00000088325; Supplementary_Data2.pdf-27-TPX2
Genes (26): CCN2 CKS1B CKS2 CLIC3 DDX39A EIF4EBP1 GGCT GPT2 KIF20B KRT18 MELK MGP MTUS1 NCAPG2 NDC1 PHLDA2 PTGER2 PTTG1 PYCR1 SAMD10 TGM2 TIMELESS TRIB3 UBXN2B UCP2 WARS1

Column: Supplementary_Data2.pdf-28-ENSG00000153993; Supplementary_Data2.pdf-28-SEMA3D
Genes (27): ADAMTS4 BEX1 CAVIN2 CDKN2C CENPA CENPO CIP2A COL5A2 EFCAB11 EIF3J EPHA4 ESPL1 FOXM1 H2AZ1 IQGAP3 KLF5 MGAT2 OSBPL10 PCLAF POLD1 RAD51 SLIT2 SMC1A TUBA1B TYMS WDR4 ZWILCH

Column: Supplementary_Data2.pdf-29-ENSG00000140280
Genes (25): ENO1 F3 FANCI HNRNPM LDHA LIF LIG1 LOC102724560 MCM3 MCM8 MCTP1 MYOCD PGP PPIF PRMT6 RNF138 RRAS2 SCLY SGMS1 SHMT2 SLC20A1 TRIAP1 TUFT1 VCPKMT VRK1

Column: Supplementary_Data2.pdf-29-LYSMD2
Genes (24): ENO1 F3 FANCI HNRNPM LDHA LIF LIG1 MCM3 MCM8 MCTP1 MYOCD PGP PPIF PRMT6 RNF138 RRAS2 SCLY SGMS1 SHMT2 SLC20A1 TRIAP1 TUFT1 VCPKMT VRK1

Column: Supplementary_Data2.pdf-30-ENSG00000169570; Supplementary_Data2.pdf-30-DTWD2
Genes (28): ALDH1L2 ANXA3 ARHGDIB ASPN BARD1 BBIP1 CENPH COL4A1 DNAJC9 FOSL1 H2AX HNRNPAB KIF18A KLF2 LOXL2 MAK16 NRAS NREP NUP88 PCNA PIGW SGO2 SRSF1 SRSF2 STIL TPI1 UBE2T ZDHHC2

Column: Supplementary_Data2.pdf-31-ENSG00000100219; Supplementary_Data2.pdf-31-XBP1
Genes (8): COL15A1 DKC1 DNMT1 EXOC6 GRAMD2B MYEF2 SCD TUBB4B
